Paper: PMC10305710
Source: Rummagene, which extracts columns of genes from supplementary tables. Genes are given as human symbols even where the study used another organism, and not in the table's order.

Column: viruses-15-01291.pdf-1-Gene_Symbol
Genes (9): ZBP1, CXCL11, IFIT1, IFNL3, CXCL10, OASL, IFNL2, IFNL1, IFIT2

Column: viruses-15-01291.pdf-2-Gene_Symbol
Genes (34): AIM2, RTP4, CMPK2, IFIT1, XAF1, HSH2D, OAS2, IFIT2, IFNL3, MX2, IFITM1, OAS1, EPSTI1, IFIH1, OAS3, OASL, IFIT3, HERC6, HTR2B, GBP4, MX1, RSAD2, HERC5, IFNL2, ZBP1, IFNL1, TAGAP, TNFSF13B, DDX60, CXCL10, USP18, RIGI, BATF2, CXCL11
